Paper: PMC12053221 (part 1 of 3)
Gene lists read by software from the paper's tables and supplementary files (Rummagene). Names were converted to human gene symbols, whatever the organism studied; row order is not kept.

Column: 401_2025_2884_MOESM2_ESM.xlsx-ST2_immOL-A_markers-names
Genes (1557): UGT8 KIF19 PPP2R2B IQGAP1 ATP10B MAP4 ENPP6 SH3PXD2A ERMN ARFGEF3 PRTFDC1 UBE2E2 CPEB1 SLC9A7 GLIPR2 KCTD8 ACACA EPB41L2 NECTIN1 ZNF609 CD226 IL1RAPL1 TSC22D3 BOK APBB2 TMEM151A NELL2 ASIC2 TBC1D12 SLC27A1 BRD4 TNIK BAZ2B JUND CAPN3 CNKSR3 DOCK3 MCAM MBNL2 NCOR2 GULP1 NIPA1 MT-CYB DLG1 GNAI1 RASSF2 KALRN WWOX CEP170 CRYBG3 GUCY1A2 GRIK4 LDLRAD4 CHRM3 FN3K TOB2 KCNQ5 MME ATP8A1 CHD4 ZC3H13 CAMK2N1 STK31 EVA1C GLDN FRK ZMAT4 FBXL7 OSBPL8 RELN SH3GL2 TBCB SORCS1 TESK2 TOGARAM1 DNM3 MAGI1 HSP90AA1 LRRC63 FRMPD4 FRY PREPL RAPGEF4 THY1 OTUD7B FGF12 EFR3B IP6K3 PTPN5 VPS35L RBPJ PREX1 PDE7A PTPRE NEBL MVP JMJD1C SEMA6A PPA1 GPR158 ASAP2 ACP7 HTRA1 EXOC6B PLCG2 CNKSR2 BCL11B DGKI RNF150 TBCK SH3BP4 CDH8 TSGA10 PLPPR1 SMOC1 NCOA7 KCNMB4 ASPA ELMO1 SLC5A11 ATP9A ETV6 SECISBP2L CERS4 CBR1 GREB1L RETREG1 HECTD4 MTSS1 IPO13 HECW2 DIS3L2 ZZEF1 PRKCA AHI1 PDE6B CA2 TRAPPC9 MAN2A2 DISC1 WDPCP RYBP SLAIN1 CPEB3 STEAP1B ZNF532 SIK2 OPALIN TOM1L2 ACSS2 IQCJ-SCHIP1 SPECC1 LDLRAD3 FLCN SAMD12 PIK3C2B MIDEAS AGBL4 TMEFF1 NDE1 RPS6KA5 TMOD1 ANK2 GALNT13 NCAM2 WDR44 SETX PLLP ATM SRRM1 MGAT5 SPTBN1 UACA DOCK4 MATN2 CORO2B NOL4L VPS13B PLXND1 MYO1E ARNT2 CACNA1B MVB12B RNF220 KLHL4 PCSK2 CNDP2 CDC14B LSAMP LZTS2 DOP1A DKK3 KNOP1 DTNA MMD2 SH3TC2 CES4A DENND11 BRF1 SYN2 ST8SIA3 MAPK1 SNX9 CDH20 HERC2 ILKAP TMEM132C UVRAG ANKRD11 SVEP1 SLC35D2 MED27 SCN1A SCLT1 CDC42BPB PLEKHA1 CACNA1C SMURF1 MAPT HIP1 HAPLN2 SPEN LRRC4C DYNC1LI2 SLC23A2 SLITRK5 TPM4 ARPP21 TENM4 ARHGAP32 MYCBP2 HHIP SNX29 ZBTB16 STARD9 TJP2 HS6ST3 MPP2 ROR1 KLF13 SLC44A1 HS3ST5 SGCZ INSR SEC14L5 SLC6A15 SH3D19 NFIB HSD17B4 TENM2 H2AC6 IGSF8 WNK1 UNC5B ENO4 HSPA12A BEST1 OSBP2 PTP4A2 AFF3 CCDC144A CD9 LRP4 TMEM125 DST EPHA6 ROBO1 TUBA1A ERBB4 JAM3 NFIA NSG2 CD22 TMEM144 TMEM87A MTCL2 TJAP1 DICER1 ABLIM1 SFMBT2 SNAP91 LRRC8D SPATA22 HBS1L PEX5L ADK CAMTA1 SESN3 DENND2A NETO1 ANKHD1 MCTP1 SLC1A3 POLR2F NLK XKR6 SH3RF1 FAM178B FTH1 FOLH1 PLCL2 ZNF91 LRRFIP2 SORCS2 CNTN4 TRIM2 NMNAT2 MAP6D1 ZNF708 MYT1L CARNS1 CIT BCAS3 EVI5 CSMD3 KCNMA1 MOSPD2 CDK19 SLC6A1 FOXP1 CD82 ATP2B1 SPATA6 KLHL32 ARHGAP23 ARHGAP24 CNTNAP4 ANKRD18A PI4KA FNIP2 PCLO MINK1 STMN4 SLC4A10 BCL2L1 RABEP1 LIMCH1 MAML3 HCN2 USP32 FRMD5 AMD1 RNF157 MAPK14 QDPR SLC45A3 GNG7 WHRN ENOX2 DNM2 PPP1R12B TMC7 MYO18A KCNK1 MAP2 PPP6R2 TSPAN7 NXPE3 ITCH ELL2 ENOX1 PICALM LRRC7 ANO3 ASAP1 SMYD3 RABL6 GRIN2A UBE3C PLEKHH2 KCNQ3 PCM1 SRPK2 PLPP1 PGBD5 PARD3B GRID1 SORBS1 MAP3K2 ELMOD1 WDR7 AGTPBP1 MIPEP ENPP2 CTIF SLC20A2 DGKB DIP2C CDC42EP1 ABCA2 CALM2 GAB2 TRHDE WDR20 PHYHIPL L3MBTL4 NKX6-2 DYSF VRK2 PPP3CA PEBP1 ZBTB37 ADGRL3 IFI16 GPI PDE4DIP RBFOX1 ANKRD30BL GJB1 DPH6 ARHGAP1 REV3L ERCC6L2 LARP6 GALNT17 PHLPP1 CDH19 CNP ARHGAP21 ACTN1 ANKRD12 CLDND1 APLP1 ELAPOR2 IFT80 NEGR1 OSBPL9 PTPN11 PPP2R3A ZMIZ1 NSMCE2 HERC3 PXK ASTN2 CLIP2 RAPGEF6 NALF1 RPS6KA1 CACNB2 SLC12A2 MAT2A FMNL2 CDK18 DNAJC6 LHPP RYR3 CFL2 PALM2AKAP2 DSCAM ACAP3 FAXDC2 MACF1 ENDOD1 BTBD9 DIPK1A VMP1 SERPINI1 GRM7 NALCN CALN1 ZFPM2 C9orf85 ACER3 SEPTIN7 PTPRN2 SYNDIG1 CLVS2 EML1 CPOX CHRM5 KCNIP4 COPA PLEKHA5 FAT4 PRUNE2 ANLN FAR2 CHD9 TTC7B RAB40B KIRREL3 ANO4 NICOL1 SHROOM4 DENND5A CCDC82 FTCDNL1 SGK2 KMT2A BORCS5 COCH IFT88 ANKRD36 PDZD2 PCDH7 CLCA4 CCDC122 GRIA1 ZBTB44 KCTD7 ERC2 ITGB4 SNCA TF PTPRM RPAP2 GAS7 PLEKHG3 DSCAML1 ARHGAP35 RNASE1 ARHGEF2 B3GAT1 FA2H NAV2 CD47 GRIK2 CDC42SE2 CCDC91 GPC6 KIF13A SGIP1 TET3 EVI2A CERCAM NDST1 SRRM3 FAM13B CAMK1D SLC2A13 PARD3 GCA FRYL JAK1 EML2 KCNJ2 ANKRD36C ELOVL7 ARRB1 BLTP1 ABHD2 BTBD3 KCTD16 RAP1A SREBF1 DIPK2B SLC22A23 PPP2R5A LRCH3 GRIN2B PRKCQ SSH2 CDC42BPA NCKAP5 TAFA4 HDAC4 ITPKB CLDN11 LRP1 LUC7L2 PRKD1 ARHGEF3 PDE8B LGI3 DIP2A GLTP TRRAP ARRDC2 SEMA3C AMOTL2 KHDRBS2 AGPAT4 FUT8 STRN ST18 RBM25 GOLGA8A IGSF11 MTMR10 PTPRG STAU2 RUFY2 LMO3 ADAMTSL3 BCAS1 NACAD TAOK1 NCBP3 DOCK9 CCSER1 CNTNAP2 TMEM63A GATAD2B MYO9B ADAM19 SORL1 KCND2 AP3B1 INPP5A ST3GAL4 RALGDS PTPRJ PTPN13 NRP2 BDP1 TTLL11 STARD13 KIF5C PPM1B HECW1 ZBTB7A TTLL7 PLS3 DNAJB2 NFKBIZ KIAA1328 LIPA GALNT15 ZER1 GABRG2 ZNF706 PDE1A SLC25A13 LRP2 VPS13D ARHGEF37 NLGN1 MT-ND4 ERF NRXN1 SMG1 TLL2 TRPM6 RORB SNAP25 ADARB2 STPG2 FDFT1 PLXDC2 ECE1 CACNA1E AGAP1 TBC1D22A TFCP2 GPC5 GALNTL6 ASPHD1 STRIP2 KAZN CELF4 FRAS1 HEPACAM TMEM132B ADIPOR2 HID1 MT-ND3 RNF13 EDIL3 ACTN4 TRIM9 TSPAN18 NTN4 ZNF146 NEMF CPLANE1 NEK3 CSRNP3 DGKH ELOVL5 LRRC1 ADCY5 MCF2L GAD2 LIFR MYO9A STK39 EPS15 ZNF189 ZNF721 CRB2 SYN3 CELF2 PRR18 CLVS1 BOD1L1 ABCA1 YPEL2 LIPE NDST3 SYNE3 PCSK6 NTRK3 ATL1 CYRIA MYLIP MAST3 PTMA PACS2 FGFR2 CLIC4 FAM228B CELF1 KCNAB1 RFFL YWHAG CDKL5 MTURN EEIG1 EEPD1 ZKSCAN1 MTUS2 CLIP4 GLCE PHYHIP MT-CO1 USP47 IVNS1ABP ESRRG SPTBN4 FNIP1 KANK1 DYNC1I1 TP53TG5 SPIDR ITGB8 RASAL2 STK3 CLASP2 PRR14L STOX2 ICE1 GRB10 TMEM64 CSMD2 KAT2B HIVEP2 BIN1 CRTC3 SLC30A4 GPR137C SFSWAP CPE KCNH8 ELF2 SLC39A11 PCNT TTYH2 KLHL3 CHSY3 AOPEP DLC1 GOLGA4 DIP2B PAQR4 CCDC88A SPATA13 CLMN UNC5C FANCB CRACDL CHN1 GPM6A ZDHHC9 TFEB USP9X FAR1 GIPC1 RCAN3 OSBPL6 SH3PXD2B ELAVL3 PROX1 ADAMTS19 INF2 RAPGEF5 PTBP2 PRKN ZBTB38 EDA CPEB2 PDE10A BAALC ADAMTS4 GRM5 SYNPR WDFY2 LDB3 SELENOP BIRC6 BRSK1 LHFPL3 TUBB4A RNF130 CYP27A1 TMEFF2 DAPK2 CADPS SYNGR2 PDE4D FMN2 ROBO2 LPAR1 USP48 MAP7 NIPAL3 RTN1 DYNC1H1 SPOCK1 MDGA2 CEP85 MCF2L2 NRXN3 CDH18 NEDD4L FAM135B LRP1B KLHL2 SLF2 PRRC2B CEP290 SPTLC2 FCHO1 PTPRD GLUL CCP110 DMD BICD1 NKAIN2 RANGAP1 AMER2 PALS1 SLC4A5 LMF1 ZDHHC20 IWS1 SLC8A1 AGO2 PLD5 FBXO32 NRXN2 RABGAP1L GXYLT2 PKP4 SCN8A BBX CDH11 CYP7B1 NRG1 SNX19 RGS7BP ARID4B FHIT OTUD7A RORA ADAP1 FARP2 AKAP6 NUP214 RASAL1 PRKACB ZDHHC14 HYDIN NAALADL2 DBNDD2 CNTN2 HDAC11 GOLGA7 TMTC1 CHL1 MAN1A1 GAB1 FRRS1L YWHAQ TPRN ERBIN SCFD2 CALD1 ARHGAP5 C12orf76 FUT9 LRRTM4 LONRF2 TMTC4 SIPA1L1 ADAMTS18 RAP1GDS1 TMSB4X APOLD1 RIF1 CUX1 LRRC8C TATDN3 FOS PRRC2C AMBRA1 SUMF1 ARL8A GRID2 ARAP2 SHTN1 MPHOSPH8 PAQR8 PCP4 RGS7 TSPAN5 UBE4B SNX30 RARB PCGF5 GRM3 IDS BRAF RSRC1 SRCIN1 KIF6 TTL MEGF10 AKAP9 CUEDC1 FECH DOCK1 NFIC MIGA1 ATP8A2 PAFAH1B1 PDE4B DIPK1C RIMS2 STXBP3 HTATIP2 ARHGEF7 DNAAF9 SGK3 LGR5 SVIP DIPK2A ZFHX4 TMEM132D GPR37 MAPRE2 CHKA MON2 SRRM2 DCC SH3GL3 GSN APP YWHAZ TMTC2 STYXL1 SACS PPP4R2 USP40 ATP2B2 LACC1 TMCC3 SLC6A8 RPS6KA2 NUCKS1 GNAO1 KIAA1217 NCAM1 CPM NAV3 CPPED1 MID1IP1 GRIA3 CLCN4 ITGA2 AK5 FLNB NECAB1 POC1B SH3BP5 KCND3 GABRG3 PTPRO MAP1B MT-ND1 SLC35F3 SYT16 INVS RFTN2 ADSS2 NINJ2 DIXDC1 MT-ND5 DUSP10 EYA4 NDRG4 FAM171A1 ATP1B1 FAT3 CCNH TUSC3 ACYP2 ASCC3 DAPK1 MAN2A1 RASGRF2 ABHD17B INSYN2B STXBP5L PLXNB1 PHF3 MTMR2 BPTF PRKCB NETO2 OPCML SLIT2 CSMD1 ALDH3A2 SHISA9 PRRG1 DYNC1I2 PIEZO2 DAAM2 SATB2 PHACTR1 MAPK6 RABGEF1 ST3GAL6 ARHGAP26 PSME4 NAIP RERG MYO1D SYT9 QKI ERMP1 KLC1 CDH23 SYNJ2 WIPF1 ARPP19 TMC6 ACSL1 ENOSF1 ZNF652 PIM3 LRRC8B PPP2R2C SLCO1A2 RFC1 C21orf91 RTN4 TMEM230 PRKAR2A UBE2Z SLC22A15 NT5DC1 CDH1 PTPRK MT-ND2 MAL RAB30 ADGRE2 PDE8A FOXO1 PPP1R14A SEMA6D TRIM59 DCLK1 MSRA MYRF EFNA5 GABRA4 ZNF638 ELF1 TRPC4AP FCHSD2 ATRNL1 GABPB2 RCAN2 SYT1 PCDH11X MOBP MOG PLCB1 RALGPS1 PITPNC1 SLK PLA2G4C NPAS3 FOCAD MACROD2 ZMYND8 PRP4K EPB41L1 GRM8 BAZ1B RBMS1 TANC1 SCARB1 SCN3A CACNA2D3 RALY ZNF483 SOX2 DLGAP2 SSBP2 MFAP3L PLPP2 C1orf198 FAM13C ANK3 FBXL17 NPC1 CADM2 ITPR2 CYLD MAML2 PAM TTC7A TMEM184B CSRP1 SYNE1 SPG11 TLN2 CNTN1 HHATL TULP3 COL4A5 TPD52 HPN AKAP8L TMEM123 EPB41L3 GPR155 SYT14 MEIS2 LAYN FTO TSPAN15 ANXA4 CDH12 AHR PPP1R16B RGL1 AGMO PIP4K2A ZEB1 PTN C10orf90 MRTFB KIAA0930 CTNND2 CALM1 CDK14 ZBED5 REPS2 RBFOX2 MAGEC3 MT-CO2 PAIP2B SV2B ZNF451 CXXC5 TCP11L2 LSS GNB1 SCD FAM222A CLASRP GRIN1 RASGRP3 TECPR2 LTBP1 UNC80 TECR SEMA3B GNAQ LAMA2 AMPD3 SCN2A MDN1 MAP1A SEMA4D TMPRSS5 CACNA1A PCNX2 KCNH1 PLAAT3 ABCA6 IBTK CACNA2D1 KIF13B USP36 DACH1 FGF1 DPYD CTTNBP2 ADAM10 RIMS1 MT-ATP8 NRG3 HSPA2 APBA1 NADSYN1 ARHGEF10 MOB3B NFASC KCNK10 EPB41 DTNB ADAM23 PPM1H USP31 ATXN1 RILPL1 MYO5A MAPK10 DIAPH2 ANKRD36B ERBB3 FNBP1 LARGE1 SLC48A1 ANKRD13A SHMT1 FIGN MYH10 ADD1 MAP3K5 TMEM98 PIGU ERC1 CDK17 CREB5 DNM1 SNTG1 BRD10 FAM124A PLCL1 UNC79 PAK3 BCAT1 TRIO ANAPC5 CYREN GARNL3 ROGDI ARIH2 KDM6A DENND4A SPP1 DLGAP1 TACC1 XKR4 FGF14 KIF1B TCF12 PSD3 NTM PRKAG2 ZHX3 PAK1 MLH3 CEP350 LRIG3 DUSP16 DCLK2 SV2C ABR OSBPL1A SREBF2 PICK1 DPP6 MEGF9 SPNS2 SLCO3A1 HTR2C ABCG1 RAP1GAP GIT1 TRPC1 MT-ATP6 CACNB4 NKTR CAMKMT ATG4C ADGRL2 RIN2 MIDN MTMR7 LRIG1 CHD7 HYCC1 SLC38A9 MEF2A ZC3H6 PWWP2A CATSPERG NEO1 KSR2 ZNF804A PRKCZ ITPK1 INPP4B PSEN1 SPOCK3 SLC7A14 ADAMTS8 PDE7B RHOU PFKFB3 ZMAT1 CPNE2 CCDC138 EFHD1 GOLGB1 SLC24A2 NDFIP2 ITSN2 ATG13 LMTK1 ANKH PTGDS DOCK5 MAPK8IP3 TAFA5 GREM1 SORT1 DDX17 TARS3 NRCAM ST6GALNAC3 ZNF37A MFSD6 C1GALT1 SEPTIN4 EFNA1 PHLDB1 SLC38A1 SAMD4A DPP10 RYR2 SLC35E4 SAMD4B ZDHHC11B MAPK8IP1 GNAL ICOSLG RGS3 LANCL1 ROCK2 NBEA GAREM1 ZEB2 GTF2IRD1 ZNF397 H3-3B TMEM165 GALNT6 RDX PLEKHH1 SERTAD2 BABAM2 RHOBTB1 SPTAN1 COLGALT2 PHF20 ZNF385B RTTN SLC4A4 ACVR1C CNDP1 RPTOR BCL2 DNMT3A MXI1 SLC31A2 BACH2 MAP7D1 ZNF644 DEPTOR INSIG1 LURAP1L MAPK4 PDE1C AFDN SHB AUTS2 CELF5 MARCHF1 MAP4K4 TENM3 CPB1 PMP22 ABCA8 TMEM235 PTK2 FAM120B MEIS1 FSCN1 CYTH1 CTNNA3 SLC4A8 FRMD4B FSTL4 TANGO2 KAT6A PRKRIP1 FNBP1L KIF1A USP54 NTRK2 CDK5RAP2 SLC6A6 FAM53B DPYSL2 DNAH17 SDCCAG8 SCD5 FAM107B PRIMA1 ATP11A PLP1 PPP2R2A MBP RUNX1T1 DOHH MET KIAA1549L ADAMTS14 NFIX ARHGEF18 RALYL PRR5L DOCK10 TANC2 JAZF1 HTR4 HOMER1 RNF125 OSTF1 HIPK2 RAB11FIP4 ANKIB1 ITFG1 DPYSL5 PIK3CB KLK6 ITPR1 KIAA1755 HERC1 NAV1 ELOVL1 MAGI2 FRMD4A KEL SESTD1 NDRG2 TNRC6B PHIP EYA1 BRD9 GABRB3 SIK3 PPFIA2 AFMID GABRB1 PLD1 APPBP2 GPRC5B CREG2 MICAL3 RHOB EML5 PTPRT R3HDM1 TLE4 SORBS2 CNTN5 TMCC2 UBE2R2 CAMK4 JAKMIP3 NUAK1 BBS2 PCDH9 WIPF3 MAG MYO6 SENP5 RAPGEF3 LPGAT1 FEZ1 ATF7 EPHA7 NDRG1 FBN1 ATP9B GRIA2 GRIP1 NCOA6 KLF9 SUN2 CD55 TULP4 CRYAB SPSB1 NOS1 ASH1L CDK6 CBFA2T2 ECPAS BCLAF1 POGZ ZNF536 KIAA0232 DLG2 SLTM CAMK2B CPQ NKAIN1 BACE1 SLC13A3 NRGN VPS53 PTPDC1 SETD2 PPP1R21 LAMP2 TMEM178B ANKS1B ABL2 TRAPPC10 NAA25 MT-ND4L SGK1 MT-CO3 ABLIM2 LDLRAP1 TTC3 ZFYVE16 COBL PADI2 LRP6 ARHGAP22 KLHL13 WASHC5 ZNF780B AIF1L TPPP GABRB2 LDB2 CTNNA2 TJP1 GPM6B PER3 MTUS1 ADGRB3 TIAM1 FKBP5 GPATCH8

Column: 401_2025_2884_MOESM2_ESM.xlsx-ST2_immOL-B_markers-names
Genes (2496): SNAP23 RPS18 HSP90AB1 TRIM9 SCARB1 PPFIBP1 PURB SELENOP CRYAB MBOAT2 CLVS2 PUM2 ZNF708 CADM4 FUS ZBTB16 PDE8A ITGA2 PIGC BICD1 TMEFF1 ATOX1 ALMS1 MBP MARK1 DBNDD2 ELAVL3 TCF7L2 ADAMTS19 TRIM24 ZNF302 CLOCK ZNF146 DNAJB6 MCU SFT2D2 NR3C2 DMXL1 PRDX1 UNC5B PHYHIPL RNF130 FAT3 TMEM178A CNDP2 RGCC ZFAND5 ARPC5 TNRC6B MT-CO3 SSH2 FAAH PTPRD RRBP1 HTATIP2 TMEM184B NSG2 RHBDD1 DDX5 AHR MYH11 CUEDC1 DNHD1 SENP5 KATNBL1 CFL2 CUX1 SLCO1A2 ADAMTS14 CSGALNACT2 DOHH SLC13A3 ZNF521 MINK1 PPP1R9A TSC22D2 CSDE1 IWS1 BNIP3L PHIP LMF1 FGF1 H3-3B TRAM1 DENND4A ZNF704 TMBIM6 MAL NCOR2 SPTBN1 FARP2 ZDHHC20 STOX2 SLC6A8 MYO6 ZFR MTUS1 RAB8B STAM ACSL4 ALKBH5 NCOA6 HECW1 CSRP1 LRRFIP2 CYP51A1 MAP7D1 PXK UBE2E2 GRID2 FAM171B NT5DC1 MAPK14 ARHGEF10 CD200 CAMK2B SEPTIN7 OARD1 KIF19 GIPC1 HSP90B1 TSEN15 IL6ST CANX FBXL7 NECTIN1 TBC1D2 ZNF736 LDLRAD4 RIMS1 SENP7 KLRC3 ROCK2 NALCN PRKAR2A PAPSS1 RPS6KA5 KLF12 DYNLL1 CACNA1A PPM1H ZNF804A PTPRN2 TBC1D5 RSRC2 ACAP2 RPS23 RAB33A PARD3 IBTK NCAM2 FAIM2 AMPD3 RPS15 NUP133 SEMA3E MAP4 ABL1 GPBP1 CEP290 FTCDNL1 PEDS1 TMEM63A RALGPS1 SPTBN4 ABL2 ANKRD28 ANAPC16 NDRG1 CALM2 GRIA3 RYR2 ASAP1 FRMD5 PLCB1 EXOC6B QDPR UACA RHOA DLGAP1 LUC7L2 SCD PCP4 TFG ARID5B DYNC1H1 SOX6 ARL6IP5 SEPTIN4 LRRC8C TMEFF2 NRP2 SCLT1 RARB DSCAM BTBD7 ZNF544 MTERF1 KIAA1549L ENOX1 CD9 GDE1 PPP2R2B BACH2 SGK3 CPPED1 DDR1 TMEM50A CYP7B1 SH3KBP1 ERMN CALD1 CNTNAP4 COCH GRIN2B ZC3H13 TMC6 TANC1 RBFOX1 CAPN7 MAST3 FOXN2 ENO4 TJP2 CLDND1 DDX6 NEGR1 SFSWAP TTYH1 SNX19 CAPN3 BACE1 IVNS1ABP ATP10B RAP1GDS1 ANKRD11 NEDD4 PPP3CA TERF2IP UNC80 PTPRF CSNK2A1 SNX6 PAQR8 ARID1B GALC ITSN2 MAN2A2 RASSF2 HSP90AA1 TLK2 TNS2 GTF2IRD1 ITM2A RPL22 ZHX3 FAR2 DENND11 BIRC6 HNRNPU AKAP8L SQSTM1 NDUFS2 PCSK6 CDH1 TBL1X SGTA PDCD7 FAM221A GRM5 SGK1 NUMB SEMA6A FBXL17 CCDC144A TBCK NRG1 DNM1 JUND UBR3 SRRM2 RAPGEF2 SORT1 SPINT2 KIF6 GBE1 RPS8 CACNA1C PLXDC2 SELENOF STRN RERG REPS1 CEP192 HMOX2 MAPK6 RNF13 CELF1 GLCE RAP1GAP EMC10 ATG7 STXBP3 NIPBL CBFA2T2 KLHL5 HSPA1B SLFN5 ANKRD44 CD55 TMEM165 SOS1 MITF FNBP1L IP6K3 DICER1 HDAC11 ABCA2 AK5 GABRG3 SLX4IP PARD3B EYA1 NBPF1 RBM5 PRR18 SPTLC2 ATAD2B UBE2R2 GLTP TENM4 TCF12 ATRNL1 PICK1 ZNF721 SOX5 RNF38 FAT4 R3HDM1 PHACTR3 NAA25 NKTR KAZN ELOVL1 DTNA ADAM23 CPEB2 DOCK10 DNM2 CSMD1 CDC42 FANCB NRG3 SIRT2 ADSS2 CSNK1A1 INIP SGCD LYPLAL1 SLC6A6 CKB ZNF24 ADAMTSL3 CCNI RAB2A BAZ1B LRRC4C C11orf71 LRRC63 EMC2 OSBP2 KNOP1 ELOVL5 KMT2A MTCL2 ACTN1 KCNQ3 NUP214 MFAP3L PRKCZ ASTN1 GLIPR2 MAT2A NAPEPLD TTC8 ASPA MYO18A FUT9 DOP1A MTRR CDKAL1 SEMA4D MYH10 GNG7 PLCL1 KDM5A CDS2 BRAF PDK4 DOCK9 RAB3IP RELCH FAM177A1 ACTB ATG13 TMEM132C NDRG2 REEP3 KTN1 GPR158 EFHD1 S1PR5 WAC CTIF POC5 ANK3 OCIAD1 PTGDS MARCHF3 LGI3 VRK2 ZNF483 HTR4 LRRC8B NTRK3 RMDN1 TPRN H2AC6 PHF3 RPS28 PCNT STXBP5L LRRC1 ATF7 ZIC1 SGCE TUBB4A GRM3 NFIB PLEKHB1 LAYN JARID2 DACH1 NLGN1 CLIP2 LDLRAP1 SYT16 HIP1 HMGN3 RIC3 NDST1 LURAP1L PPP2R2C ITPK1 NUFIP2 PPP2R5A FPGT NAALADL2 ARPP21 GPSM2 KLF9 PHF21A TASOR ASXL3 SLC25A13 SDCCAG8 BLTP1 PARP4 ARHGAP21 TOX FAM222A SCGB2B2 EML2 JAZF1 PROX1 GOLGB1 PFDN2 LACC1 ZC3H6 OSBPL1A PARN CNTN2 CRLF3 MATN2 FNIP2 TMEM26 KBTBD3 ANKRD13A TCP11L2 RNF150 ARL8B CLIC4 LLGL1 SACS LNPEP TNIK SLC31A2 FOXK1 CES4A ELOB GPR37 TPPP SRRM3 ERC2 PIEZO2 ZXDC TMEM41B NDUFS7 ARHGAP23 RPS29 LTN1 NFIC SLC4A8 CA2 CDK8 NACAD ZEB1 GJB1 PER3 CAPRIN2 PRKCB MTSS1 USP16 ANO4 NPHP3 BAALC SLC6A1 DAPK1 KIAA1958 TULP4 LRP1 KIF1A NECAB1 RNF125 RAB11FIP4 DIXDC1 ANKIB1 HNRNPH3 RHOBTB1 ERCC6L2 POT1 SEMA3B BLZF1 LIPE PTN ZBED5 ADGRL2 KRIT1 PIGF CELF2 EVL LSS PDE4D MED28 ANK2 PPP4R3B CDK18 CAT DPYSL5 IQCK PLEKHG3 ENPP2 HOOK3 DCC SLC30A4 SERF2 MTURN GLRB TMCC3 SNAP91 CEP85 CECR2 NRXN3 COL4A5 BABAM2 ARHGAP17 ITPRID2 BIN1 TRAPPC9 CENPC RCBTB1 CIT CDK6 APBA1 DTNB SATB2 TSPAN7 CD47 PLEKHG1 PRR14L RGL1 KIF5C CELF5 UBC SVIP CNDP1 SLC9A9 PAIP2 EID1 C18orf32 SLAIN1 PBX1 TFCP2 FSCN1 SH3BP5 YPEL3 REEP5 TRPM6 ERBB4 DLG1 TOGARAM1 LPGAT1 APLP1 VAPA SPIDR HTR2C RABGAP1L VEZF1 STMN4 NOVA1 DPP6 CTNNA2 CHRM5 VPS4B BCAS3 BTBD9 MFSD6 CPE TMEM132D ATXN7L1 TSC22D4 VSTM2B LDB3 KIF13A LAMP2 NFKBIZ SYNGR2 BCAR1 TMEM181 FXR1 KATNAL1 RAB14 LARGE1 PPP1R16B USP40 ADAMTS8 MT-ND4L C12orf76 ATOSA SLC23A2 YIPF4 MT-ND2 RGS7 CPB2 RAB4A FOXP1 MYT1L TMEM178B HSPA8 RUNX1T1 TENM2 BCL2L14 SNX29 RPS6KA2 RRAS2 SIK3 DEK HECW2 EFCAB14 TSC22D3 PACC1 FOS LCOR CACNB2 NFIA SLC4A4 STEAP1B ATP5MC2 MTUS2 ETFDH MANBA DPP10 RPL19 IL1RAPL1 DENND2A FRAS1 PLCL2 FRY ZMAT1 PPM1B PNPT1 DIPK1A POC1B SLC27A1 NEDD4L ANKRD36 CLK1 ANKRD40 LRP1B SESTD1 GNB1 ZNF800 SLC6A15 THY1 GRIA2 RALYL HNRNPDL DCLK2 GALNT17 ZRANB3 ITPR2 PRR5L GINM1 PPP1R14A DIP2A GABRB2 KCNH8 SGIP1 RBPJ PPP1R3E CDKN1B RPL38 WWC3 GABRA4 WAPL DIP2C LEMD3 ERC1 GANC EPB41L1 RBM12B CLCN3 P4HA1 SPSB1 EPHA7 HAGH SLC6A9 ANKRD12 FYN PCDH9 ACYP1 CEMIP2 ARPP19 RAD21 FHOD3 MPHOSPH8 ZEB2 IPO8 CIRBP CDC42EP1 CHKA FA2H HPN NAIP ARHGEF12 GPHN LANCL1 RPL10 MYO1D ZBTB37 GAPDH TMEM98 PRKCA PUS7L PRH1 NFIX ARIH2 TRPS1 CCNY PLPP2 OTUD7A CDR2L MAML2 BCLAF1 ZNF37A RCN2 ARRB1 UNC5C FOCAD ZNF488 HS3ST5 ARHGAP35 AHI1 TMED4 FAM50A ELMOD1 MAPK4 VPS35L TTC7B EIF4A2 LARP6 SPOCK3 GNAI1 ZBTB20 SERINC3 CHN1 DAPK2 ZDHHC9 KLK6 PHKB AGPS LMO3 ZNF438 INSR TBC1D15 PGRMC1 ZBTB41 FNBP1 KIF1B B3GAT1 EEF2 ASH1L ATP11A SALL1 NETO1 SNX13 SLIT2 C9orf72 USP54 SRSF5 ARHGAP5 PPP2R3A SLC1A3 PDIA3 SFRP1 GLDN SUCO RPL5 ARHGEF7 USP14 SECISBP2L PCDH10 ADORA1 TPD52 FHIT GOLGA7 TAB2 KIAA1217 RAB3GAP1 ASTN2 GPATCH8 DYNC1I1 ATE1 ASPHD1 LRP6 MT-CO2 ABCA1 MCAM ENOSF1 TRPV3 ZBTB7A ABCA8 SV2C RECK SPP1 MECP2 PCBP1 MYO5B DISP1 VPS53 POLR2F HSD17B4 ZDHHC2 CERS2 GPM6B DNAH17 CDC42BPB CTDSPL2 ADAM10 GRAMD2B GRID1 C1GALT1 MYEF2 TIA1 C1orf122 ZDHHC14 FAM13C INSYN2B SMOC1 ATF7IP GRIA1 ACTR3 EZH1 TSPAN15 UBL3 MOG FAM13B RTN1 DKK3 FBXO7 RCAN2 SLC4A10 MDN1 MMD2 DIAPH2 OSBPL8 ELMO2 ZMIZ1 TF NCAM1 TM2D1 LTBP1 YWHAB TRIM59 DLC1 BTBD3 GOLGA4 SORCS1 CD46 PLPP1 SLC22A23 RNF157 RPS11 COMMD10 ERBB3 PLEKHH2 TRAF6 AASS SLITRK1 ANKRD65 MAGI1 TMED7 SLC44A1 SSNA1 RGS3 PCMTD2 MIDN GPI IGSF8 DCAF8 SH3BP4 CEP128 RUFY2 PAM QKI WDR7 IKZF5 MAP1B EVA1C OPCML DENND5A SH3GL3 SYT9 PLEKHA5 RPL8 WASHC3 MYO1E FOXO3 CHADL USP13 LHFPL3 PNN BRSK1 SH3GL2 TRIP12 CAMK4 MFF CTNNA3 COPA RELN CLN8 GTF2F2 SYNE1 C1orf52 CAST SEPTIN2 PSAP EFNA1 MOB3B HBS1L KLHDC1 ODF2L PPDPF SRP14 SLC25A26 NEK3 REV3L GPR137C SEMA4C LONRF2 IFT88 UGGT2 HMGN2 CXXC5 RNF217 THBS4 SIK2 PPFIA2 PDE8B BPNT2 PCBP2 SMAD2 GATM FCHO1 WDPCP CDK17 ANKRD23 CCDC50 FGF12 DIPK2A CSMD3 ZFHX4 TGOLN2 CLVS1 STK39 TRHDE USP32 SPATA6 BPTF PCM1 KSR1 NAV1 SAFB MICAL3 ACADSB PHLDB1 CDK19 PRKAG2 KHDRBS2 CNTNAP2 MTX2 FYCO1 CDH19 DDI2 HYDIN TMEM230 UGT8 GLCCI1 AGPAT4 AATF ERBIN LZTS2 PLXNB1 KIF21A SSBP2 APIP CPEB3 PRP4K CYRIA ATP9A CNTN1 PRUNE2 KIF16B MARCKSL1 KCNMB4 FADS1 ANKUB1 CCNH PRRC2B PRKD1 WASHC5 RGS7BP UNC79 MAP3K13 MED27 C2CD5 NRIP1 EPB41L2 TOB2 UBE2Z FAM114A1 PAN3 RTN4 ZGRF1 TRIO ROR1 GAS6 GAB1 ZDHHC11 ZFAND6 INTS6 SLC71A1 CCDC112 ATP6V0E2 BCHE SVEP1 CTBP2 CPLANE1 MPP2 ST8SIA3 SYT1 RAB40B CCDC91 YWHAZ ZNF365 EHMT1 N4BP2L2 MON2 MGAT5 ADAMTS17 RPL21 HMGXB4 LIPA KLHL28 AFF3 EPB41 MYRF SLC48A1 MDM2 NOTCH2 RILPL1 LRRTM2 ITFG1 KPNB1 FAU IGSF11 CREB5 CNTN3 RAC1 CTTNBP2 KCNJ10 RAB21 AMD1 SYN3 KATNIP PAIP2B KCTD7 HMBOX1 TDP1 SLC45A3 ARHGAP1 COLGALT2 ZSCAN30 PIR TMEM117 SEMA6D KCNK10 EDIL3 SHROOM4 PTTG1IP MYCBP2 PRKCQ KLF13 PMP22 ANKRD36C RCN1 FRMD4B PTPDC1 STX6 AMOTL2 SYT11 MRPS6 SH3D19 EPB41L4A IFT80 UBE2H TMEM59 RTTN PAQR6 BORCS5 SEL1L SLC35D2 TBCA SHISA9 MBNL1 ST18 AIG1 PIP5K1B SYNJ2 EEIG1 CAMKMT DGKB RIN2 PRKRIP1 FRMPD4 CD81 FKBP5 PIGK RPL41 DNM3 SUCLG2 PSMD14 SAMD4B NCOA7 ANLN ENDOD1 RPL3 PHC3 CSE1L EPB41L3 CCSER1 CAMTA1 RIMS2 ATP9B ITGB8 PTMA NXPE3 LHPP KCTD8 PLCG2 MIA2 NRXN2 CBX7 AMN1 MAD1L1 RPS6KC1 MAP2K5 HYCC1 ITPR1 HSPA2 CNP UBE2G1 TSGA10 AP1S2 ZNF189 MEF2A STARD13 NUAK1 AGFG1 BROX TOP1 FAT1 KCNJ2 CLTA STAG2 P2RX7 RASGRP3 SF1 GSN ABHD17A PDE6B MTFR1 SNTG1 TMBIM4 RABEP1 APBB2 CDK14 SLC35E4 CERS4 NOS1 MPC1 ITPKB ZER1 ZMAT4 TP53TG5 ITGB4 SERP1 GCLC HERC2 PHAF1 LRRC7 HSPA12A URI1 TMEM132B GASK1B AOPEP CACNA1B NFASC TOMM20 SP1 TANGO2 STPG2 TENM3 LRRC8D MACIR NR2C2 CAPS2 DPYSL2 FGF14 NLK ABHD17B RAP1A TOM1L2 VPS13D PCDH11X ENPP4 CD164 BRD10 ATF6 GABRB3 PDE1C MYH9 SLC11A2 MT-ND1 SORBS1 RERE COBL WDR26 USP34 SBDS FNIP1 HNRNPK PDE10A THADA ALG13 ATL1 ABR PTPRE SV2B REEP1 DEPTOR SH3RF1 PITPNC1 MYO9B TECPR2 LAMA2 USP48 CDKN1C RASGEF1B HERC1 ZNF678 RBM33 FBXO21 AGO2 LRP4 CRACDL TLN2 SPTAN1 FRYL DMD FXYD6 PAQR4 MOBP ARHGEF18 C21orf91 SBF1 SYT14 PHACTR4 GAREM1 PREX1 PCDH7 CCDC82 LSAMP ABCG1 USP3 MT-ND4 PICALM NTN4 RPL37A GLUL CFLAR HOMER1 RAB4B NEMF CNTN4 GCNT1 TTC7A SORL1 BICRAL NLGN4X MAP3K11 ATP8A1 PALS1 MACROD2 GREB1L DAZAP1 FBN1 ZNF160 ZNF138 PRRC2C WWOX ARID4B TSLIG3A SNX30 SLC35B3 ADAMTS1 GFOD1 PRTG TRAPPC10 PREPL TFEB FEZ2 FLNB TMEM108 FTO CDC42SE2 HTRA1 AGTPBP1 SRCIN1 SHMT1 TMEM144 ATP2C1 CSRNP3 SERINC1 SS18 AUH BCAT1 SPEN TLE4 UVRAG TMEM167A MAPRE2 ARGLU1 MARCHF1 ZNF608 ZBTB44 ARB2A RBM48 RO60 TMEM260 CACNA2D3 KIAA1328 BTD GNAL ACACA HCN2 BBIP1 TMEM232 NPC1 SH3PXD2A CLCA4 TTC28 ARMC1 RPL30 UBE2E3 OMG MYO9A KCNAB1 USP31 THRA NSMCE2 H3-3A ZNF506 RHOQ RICTOR NDRG4 ANKRD30BL SLC39A11 RAPGEF5 SQLE SRPK2 CDH11 ASCC3 LGR5 H2BC21 RAPH1 ASIC2 ADD3 MICU2 CELF4 ERF CACNA2D1 ZFPM2 FRMD4A PRTFDC1 RPS9 CCDC122 BTBD8 ZNF471 RPS27 TMSB4X NDUFAF6 MAN2A1 SREBF2 VMP1 LDB2 TBC1D22A GOLIM4 KCTD16 WDR11 PRICKLE2 BAHCC1 SORCS2 SLITRK5 TDRD3 SPPL3 TBC1D9 MAP3K5 PPP2R1B NUCKS1 TLK1 RPS6 RBX1 ZNF680 EPHA6 MUSK ARL8A WIPF3 CFTR RASGRF2 SRP54 VPS13B CHRM3 PIGU PPWD1 PRNP TBC1D14 RPS25 UBE3C RPL28 NFKB1 ACAP3 MAP4K3 MIER1 DGKH ADK CHL1 RIC1 CASK FOXN3 SLC4A5 WDR20 CCNL1 RBMX SCN1A BRD4 CARHSP1 JAK1 PDZD2 SCARB2 ZNF91 ZNF652 UBA6 CEP350 PRKN SYN2 CLCN4 CREBRF RHOB INPP1 PEAK1 CPD UPF3A SCFD2 TNS3 SPOCK1 STIM2 RALGDS GNAZ BRD9 PSRC1 MEIS1 INPP4B SSBP1 GALNT13 KLHL24 APP SECISBP2 AGBL4 KAT6A GNAS TTLL7 TMED10 CARNS1 ZDHHC11B AZIN2 TMEM64 MT-ATP6 ZNF827 ZMYND8 ASB3 LRRTM3 ACVR1C FIGN NENF MAP4K4 NCOA2 ARHGAP22 HHATL BKGD KLHL4 CEP97 OSBPL9 MSI2 EVI5 TUBA1A TRIM23 ITGAV ZNF780B HINT3 MT-CO1 ARHGAP26 RPL7A TALDO1 ZNF280D PRRG1 LIFR CTNNA1 RPS19 TSPAN5 BOD1L1 PLA2G4C TMPRSS5 MYLIP SESN1 SAV1 BBS2 PHF14 CCSAP PTPRK IFIT3 RDX NRGN MAPT KDM6A ITCH PARP1 STIM1 RPS7 MFSD12 DOCK5 CLASP1 SPNS2 KANK1 YWHAG DIS3L2 GOLPH3 RANGAP1 CLMN CD82 DST GATAD2B RANBP17 MAP3K2 REXO2 RFFL ADAMTS4 ITGB1 TMEM235 ARHGEF11 SLC60A2 CRYZL1 TSNAX ELMO1 CHD7 DYNLL2 CRTC3 RETREG1 RUFY3 CRYBG3 CDK5RAP2 EIF1 TANC2 SZT2 GPR62 ZNF281 SUN2 RSRP1 NRBP2 PDGFC NICOL1 CPNE2 KDM4C HACD1 RIF1 TACC1 SIPA1L1 TMOD1 APOD AIDA DLGAP2 RPL15 HNRNPA3 FECH DNAJC6 CDH18 FGFR2 CMTM5 RBM25 ATM CLASP2 RPTOR CCP110 SCN3A MT-ND5 GSK3B JAKMIP3 PIGT RYBP UQCRC2 CREG2 CILK1 FCHSD2 USP25 TPM4 RBL2 CERCAM PCDH17 DBI PLPP3 ATXN1 MLLT3 ZNF706 RPL26 MAP4K5 PPP4R2 TESK2 GALNT15 UGP2 ANKS6 PPP6R2 SPAG9 ABHD2 RNASEH2B TTC3 NUBPL ADAMTS18 PTK2 SH3TC2 GULP1 MAPK10 WNK1 CACYBP FNTA PDCD4 MINDY3 RNF220 ZNF385B FUT8 SRD5A3 PDE4B GRIN1 SH3PXD2B RPL18A C11orf58 TMEM87A GALNT6 TMCC2 DIPK1C DSCAML1 POLA1 APCDD1 PALM2AKAP2 RPL17 ACSL1 NCKAP5 FBXO32 ABLIM1 AFMID SMIM14 ACER3 PTPN11 EDA TAOK3 CTTN RAPGEF3 NDUFV2 ARHGEF37 SLTM WASF2 LMTK1 CACNB4 ACTN4 CD22 BCAS1 UBAP1L PDE1A FIS1 GNAO1 MAPK8IP1 PIP4K2A MAP7 EPS15 CCNT2 CASD1 MACF1 XRCC4 LRIG3 KCNIP4 ILKAP MAP6D1 AASDHPPT ITM2B SNAP25 RPL6 UTP20 RPL32 RPL13A SERPINI1 C1orf198 WDR17 MAG CADM2 FRRS1L CNKSR2 RALY HDHD2 MARCHF8 USP47 PHACTR1 EPN2 SLC35F3 PCSK2 ARAP1 SPIN1 PTPRM FKBP8 CRADD WSB1 ADGRB3 L3MBTL4 IPO13 DOCK3 RPSA SMG1 CLDN11 MVB12B ST6GALNAC3 ROGDI DCTN1 LRIG1 SOX10 SLC25A46 ULK2 GAB2 OLIG1 IQGAP1 BBX MAN1A2 PAPOLA BRF1 STRIP2 RSRC1 MME PACS2 KIRREL3 DYNC1LI2 PLAAT3 NRXN1 CDH23 CPOX S100PBP AUTS2 RAB11A GRIN2A ACYP2 MEGF9 ZNF518A STK3 NALF1 DCUN1D4 TRIM13 DDX17 GABRB1 PHTF2 GJC2 FSTL4 NEO1 SRBD1 SYNPR ARRDC2 NIPAL3 STARD9 STK31 NTM RABGEF1 ADCY9 FGFR1OP2 RPL23A PSME4 SMURF1 WDR44 CORO2B SEPTIN10 NASP EDEM3 VAMP2 MCF2L2 SLC5A11 MIDEAS PLPPR1 FANCL MDGA2 MEF2D SLC38A9 NEK7 TCF20 PLEKHH1 NIPA1 MAP1A SCRN1 STX16 QTMAN PELI1 LIMCH1 ERMP1 EPC1 XRCC5 EFNA5 TTLL5 PNRC1 SLC9A7 YWHAQ PLLP HDAC9 PDE4DIP LMBRD1 CAMK1D LUZP2 TTL POLK ANO3 PLEKHA1 PSEN1 MYSM1 PTBP2 TET3 TET2 SHC4 WASHC4 BAZ2B UST SAMD12 MEIS2 RFX7 PPIB MARK2 VPS41 CINP NDST3 NINJ2 CYP2J2 PRIMA1 SAR1B KLHL32 SFT2D1 ATP8A2 JMY PDGFA TRPC1 CLIP4 ARNT2 CYREN DNMT3A PAG1 NPLOC4 C9orf85 TRIM2 CYP27A1 C10orf90 SREBF1 USP9X PDCD6IP RHOG SAMD4A PLP1 PCNX2 ROBO2 JADE2 FAR1 PHLPP1 CSMD2 HAPLN2 SLCO3A1 IDS FAM110C PI4KA TMEM135 RPAP2 S100B CADPS NOL4 ANAPC5 TAFA4 MID1IP1 RAB30 NKX6-2 KIAA1755 CEPT1 PPA1 DISC1 HACD2 ZNF417 FAXDC2 KCNQ5 NCBP3 LCORL STAG1 CHD4 NAV2 HSD17B12 SLF2 JMJD1C TMTC1 GALNT1 HEPACAM EML5 NCOR1 GUCY1A2 DDX46 TIMP2 GRM7 YPEL2 DNAJC3 RPL24 INF2 MKRN3 EPS8 VXN VWA1 RHBDL2 CNTN5 MTMR7 SLC2A13 FOXO1 HEATR5A DIP2B NHLRC3 CAPRIN1 USP37 ARFGEF3 VGLL4 CRBN TCFL5 TSPAN18 RPL18 TTYH2 KRCC1 ANKRD18A CFL1 STMN1 CPM KIF2A PCGF5 SLC8A1 PDE7B PKP4 PAK5 TRPC4AP SARAF RESF1 CHURC1 SLC12A2 KCND3 ZNF654 OLIG2 CALN1 TECR PPA2 DUSP22 CDH12 BRCA1 MRTFB RPS27A RORA FOLH1 UBE4B SCN8A REPS2 TAOK1 DUSP7 ENAH SPATA22 MT-ATP8 TTF2 ZNF644 FAM228B MTDH ATP11B DYM EVI2A AGAP1 PON2 STYXL1 GAD2 AMER2 MT-ND3 PAK1 IQCJ-SCHIP1 KLC1 SRSF7 FAM124A RAB11FIP2 PPP2R2A YBX1 ZNF397 HDAC4 ANKS1B RPS3 GOLGA8B TPT1 TAF1 RPS14 ZNF529 EEF1A1 ATL3 HIPK2 MOSPD2 PDLIM5 KCNMA1 CPQ RNH1 DUSP16 SLC38A1 PPP1R21 SRRM1 PTGES3 ATP2B2 FMN2 FAM178B RPL11 FOXJ3 CHD9 SELENOT PCLO NKAIN2 LPAR1 GATAD1 ZNF718 FTL HECTD4 MTMR2 SLC20A2 ELL2 ANKH TMEM123 KIAA0930 CAMK2N1 TCF4 SGK2 ARHGAP24 IRF2BP2 PAAF1 DMTF1 BCL2L1 RHOBTB3 MIPEP CREBZF MTMR10 DPH6 DGKI FDFT1 PHYHIP INSIG1 EVI2B RNASE1 GPC5 CORO1C PCCB MTREX PPP1R12B SLC25A48 SKP1 NR3C1 CREB3L2 WWC2 NUCLEOLIN HHIP SMAD5 HSPA1A POGZ MEGF10 SELENOW WWP1 GPRC5B KIAA0232 PCBP4 ADGRL3 OSBPL6 SEMA3C OPALIN ARID1A TJAP1 ZKSCAN1 KSR2 RBMS1 AKAP6 CDC50A RPS26 ZNF638 PRKX CHORDC1 METTL15 GNG12 PRKAR1A RYR3 CACNA1E FAM53B CHSY3 SND1 OTUD7B EFCAB11 SGCZ DOCK1 ZRANB2 CEP85L DPYD CYLD CCNE2 VPS13C APBB1 PLS3 ELAPOR2 CCDC88A ZZEF1 EXOC1 PAK3 SNX9 PTPRT RPS2 KLF7 APOLD1 FAM107B KCTD4 ZNF609 ATP2B1 NAV3 HIPK3 KALRN ZBTB38 CDC42BPA GIT1 SPECC1 RHOU SUMF1 JAM3 NEBL MYLK KCND2 PTPN13 HBP1 STARD7 CXXC4 EEPD1 DLG2 NPAS3 ATG4C DCLK1 GPC6 MED13L MAPK8IP3 FAF1 SORBS2 MT-CYB BBS9 WDFY2 PAFAH1B1 BOK GABARAP DNAAF9 CDC42EP2 PCDH11Y SHB PLD1 RAD51B PWWP3A KIF13B SHTN1 PTP4A2 SOX2 MAGI2 XRRA1 GRIP1 KAT6B ARHGAP32 ZMYM2 TTLL11 LAMP1 NOL4L FTH1 DYSF WASF1 HERC3 SCN2A STXBP6 GABPB2 GABRG2 DAAM2 ANP32A KIDINS220 MAP2 RALGAPA1 TJP1 PTPRJ NELL2 ALDH8A1 HNRNPA2B1 ARHGEF2 AFDN UBE2D3 EIF5 MAPK1 IKZF2 OLFML2B CEP44 PEX5L AKAP9 RFC1 MLH3 GPR155 PRKACB ZFYVE16 GXYLT2 PCMTD1 BCL2 TMEM168 SPG11 KAT2B CLASRP ATP1B1 DCAF6 HEPN1 RPLP2 BDP1 GRIK2 SCD5 GPM6A ATP5ME MIGA1 CWF19L2 CGGBP1 GOPC RASAL1 MPZL1 CDC14B BCL11B ANXA4 ETV6 FEZ1 TMTC4 PLEKHM3 PTPN5 PDE5A CTNND2 PIGN SLC24A2 PTPRO TMEM106B LRP2 HS6ST3 TYMS NRCAM ALDH3A2 GABARAPL2 RFTN2 CPNE1 KLHL13 AMBRA1 LRRTM4 STAU2 GALNTL6 SLC7A14 RB1 GARNL3 TMC7 RAPGEF4 SETD2 TMEM125 MED14 FCHO2 NECTIN3 TBCB RPLP1 WIPF1 JCAD CEP170 CBLB DAZAP2 GAS7 PDE7A SPATA13 XKR6 KCNH1 SH3GLB2 ADCY5 PADI2 GCA TXNIP TMEM151A PPP4R1 NDE1 RPL13 RASAL2 TPPP3 NADSYN1 SPCS2 NMNAT2 ZBTB1 UFL1 DNAJB2 RNF141 ARAP2 CYTH1 PIK3C2B RBFOX2 ZNF451 SCHIP1 HID1 ST13 AIF1L ESRRG SESN3 DOCK4 MAGT1 XKR4 TRRAP GDPD1 STAMBP NBEA ITFG2 KLHL3 ST3GAL4 MBD5 TMEM258 PIK3CB NDFIP2 RASA1 PRKCSH ICOSLG PWWP2A FAM120B MYO5A PEBP1 KANSL1L ADD1 ABLIM2 ACSS2 TBC1D12 ECPAS PTPRG GOLGA8A OSTF1 ARHGEF3 SETD7 CDKL5 LTO1 TUSC3 BEST1 LANCL2 RAPGEF6 SEC62 MFN1 SYPL1 PAK2 SMARCA5 MXI1 MSRA SPCS3 GAMT LRCH3 SMYD3 SETX ANP32B WDR59 TBC1D13 GREM1 CALM1 SLC38A2 WIPI1 CERT1 PRDM2 ST3GAL6 KCTD13 TIAM1 SLK ZNF565 SLC22A15 PHLDA3 MCF2L RMND5A ELOVL7 ENOX2 ADARB2 ADIPOR2 PTAR1 DTD2 DUSP10 GLUD1 SMC4 USP30 CPEB1 ALCAM SOD1 PSD3 APPBP2 MCTP1 ELF1 SEC14L5 KLHL2 NUMA1 MAU2 HIVEP2 ERLEC1 NETO2 FMNL2 PIK3IP1 TPR TARS3 SYNDIG1 TULP3 UBB C1orf21 TMTC2 GRM8 TENM1 YTHDC1 NTRK2 ROBO1 PAFAH1B2 GNAQ ELF2 ZNF536 ZNF326 MBNL2 FER EML1 DYNC1I2 MTCH1 GRHPR SUGT1 ANKHD1 ZDHHC21 GRIK4 AP3B1 CBR1 MAN1A1
